Paper: PMC9637654
Source: Rummagene, which extracts columns of genes from supplementary tables. Genes are given as human symbols even where the study used another organism, and not in the table's order.

Column: Table_4.xlsx-Sheet1-Table_S4_The_expression_correlation_of_the_Cuproptosis-Related_genes_and_the_cuproptosis_genes; Table_1.xlsx-Sheet1-Table_S1_The_36_Cuproptosis_genes_extracted_from_the_literature
Caption: Click here for additional data file
Genes (36): ACO2, ATP7B, CDKN2A, DBT, DLAT, DLD, DLST, DPYD, FDX1, GCSH, GLRX5, GLS, ISCA2, LIAS, LIPA, LIPM, LIPT1, LIPT2, MTF1, NDUFA1, NDUFA8, NDUFB10, NDUFB2, NDUFB6, NDUFC1, NDUFC2, NDUFV2, NLRP3, PDHA1, PDHB, PLAT, POLD1, PPAT, SDHB, SLC31A1, TIMMDC1

Column: Table_4.xlsx-Sheet1-Unnamed_1
Caption: Click here for additional data file
Genes (332): A2M, AARD, ABCA3, ABHD3, ABITRAM, ACP5, ACTR6, ADAM32, ADAMTSL2, ADCY9, AGER, AGR2, AHNAK, AKR1C2, AKR1C3, ANGPTL3, ANGPTL5, ANGPTL7, ANKRD18B, ANKS1B, APBB1, APLP2, APOBEC3C, APOO, AQP1, AQP4, ARG2, ARHGAP31, ARHGEF15, ARHGEF26, ARL6, ARRDC4, ATP1A2, ATP1B2, AVPR2, B4GALNT4, BACH2, BARX1, BCL6B, BRSK2, C16orf96, C1orf116, C1orf198, C9orf40, C9orf72, CBX6, CCDC73, CCDC85A, CDH5, CGNL1, CGREF1, CHD5, CIBAR1, CKMT1A, CLDN9, CLIC5, CNTROB, CORIN, COX6B1, COX7B, CP, CPLX2, CPNE2, CPS1, CPSF4L, CSPG5, CST6, CTSH, CTTNBP2, CX3CL1, CXorf58, CYB5R3, CYGB, CYS1, DEPP1, DIPK2B, DNAJC10, DNAJC25, DNM3, DPP6, DUSP4, DYRK4, ECT2, EDNRA, EEIG2, EFEMP1, EHD2, EIF3K, ENG, ENTPD2, ENTREP1, EPHB1, ERICH5, ERMP1, ESAM, ETNPPL, EXOC3L1, EXOSC3, F11, FAM110D, FAM184A, FAM81A, FANCB, FBXO43, FBXW10B, FHOD1, FSD1L, FXYD1, GATA1, GFRA3, GGT1, GGTLC1, GGTLC2, GIPC3, GK, GLOD5, GLS, GMPR, GON7, GPC4, GPX2, GRIK4, GULP1, H2AC20, HAL, HAUS6, HLA-DQA2, HLA-DQB2, HOXA7, HRC, HSD17B6, HSPB6, HSPBAP1, HSPH1, HYAL1, IDNK, INSL4, INVS, ISCA1, JPH4, KANK2, KCNC3, KHDRBS2, KIAA1549, KIF21A, KLHL24, KLK13, L3HYPDH, LCT, LHFPL6, LHX6, LIPT2, LPAR1, LPO, LRP11, LRRC26, LRRC34, LRRN4, MAMDC2, MAP1LC3C, MCTS2, MIA2, MISFA, MMRN2, MOCS1, MORN2, MPIG6B, MRPL50, MTDH, MTERF3, MTHFD2L, MTMR7, MYBPHL, MYH10, MYLK4, MYMX, MYNN, MYO1B, MYOZ1, NANS, NAPSA, NDN, NDNF, NDUFA8, NDUFB6, NDUFV2, NES, NMD3, NPIPB7, NPNT, NPR1, NRXN2, NSMAF, NXPH3, OLFML3, OTUD6B, OVOL3, PACSIN2, PCK1, PCSK6, PEBP4, PER3, PFN2, PI16, PIERCE2, PITX1, PITX2, PKNOX2, PLA2G12B, PLEKHG7, PLEKHH1, PLOD2, PLPP6, PNPLA3, POC1B, POU2AF2, PPL, PRDM12, PROS1, PROX2, PRX, PTGIR, PTPN21, PTX4, QPRT, RAMP3, RASD1, RASGRF1, RBIS, RDH10, RFK, RGS1, RMI1, ROBO4, RPL22L1, RPL7, RPL7A, RPP25L, RPS16, RPS19, RPS6, RSPO4, RXRG, SALL2, SAMD14, SCN2B, SEC61B, SELE, SEMA3G, SERPIND1, SHANK3, SHISA7, SHROOM4, SIM2, SKP2, SLC10A1, SLC12A4, SLC16A14, SLC22A17, SLC35B4, SLC38A8, SLC38A9, SLC44A1, SLC49A3, SLC6A15, SLC7A2, SLC7A9, SLC9A1, SMKR1, SNORC, SOD3, SORBS1, SOWAHA, SOX17, SPAAR, SPDYA, SPOCK2, SRPRB, STARD9, SULT1C4, SUSD2, SYNPO, SYPL2, TAS2R3, TBC1D19, TBX2, TECTA, TEF, TEX22, TMEM130, TMEM147, TMEM210, TMEM217, TMEM270, TMEM88, TMPRSS2, TNNC1, TNS2, TNXB, TPSAB1, TRAPPC8, TRIL, TSGA10IP, TSPAN12, TTC32, TUBE1, TVP23B, TXN, TZMP1, UBAC1, UHRF2, USHBP1, UTRN, UXT, VWA1, WWC2, ZBED8, ZC3H7B, ZCCHC7, ZDHHC13, ZFAND1, ZNF230, ZNF260, ZNF300, ZNF461, ZNF480, ZNF667, ZNF706, ZNF761, ZNF765, ZNG1F, ZSCAN5A
